Paper: PMC13510620
Gene lists read by software from the paper's tables and supplementary files (Rummagene). Names were converted to human gene symbols, whatever the organism studied; row order is not kept.

Column: v1.xml-Table_2-Group
Genes (6): BAG6, C6orf47, CLIC1, GPANK1, MSH5, PRB3
